Gene lists read by software from the paper's tables and supplementary files (Rummagene). Names were converted to human gene symbols, whatever the organism studied; row order is not kept.

Genes (31): C6orf15, CCL3, CCL3L1, CCL4, CCL5, CLCF1, CXCL10, EEF1A2, FOS, GAPDH, HTRA3, IFNL1, IL11, IL15RA, LTA, SNPH, TNF, TRIM14, TRIM15, TRIM2, TRIM22, TRIM26, TRIM31, TRIM38, TRIM39, TRIM40, TRIM46, TRIM61, TRIM63, TRIM71, TRIM9
Column: spectrum.02247-23-s0001.docx-1-Gene_s
Caption: spectrum.02247-23-s0001.docxTables S1 and S2; Fig. S1 to S4  Click here for additional data file

Paper: PMC10715138
